Paper: PMC11688238
Source: Rummagene, which extracts columns of genes from supplementary tables. Genes are given as human symbols even where the study used another organism, and not in the table's order.

Column: Table1.xlsx-S1-Unnamed_4
Genes (642): PLA2G7, MYO1C, DDAH1, MITF, GASK1B, TLCD3A, RAC2, PPP1R3G, GALNT2, MOSPD2, CDK15, TNIK, CAPN2, TNC, ATOSA, TCF7, VAT1, MAGEH1, EGF, GDPD1, ARHGAP1, LYPD6, MMD, KCTD11, APOL6, CCDC71L, MPI, PET100, HACD1, CAVIN1, CA9, WDR1, ST3GAL6, HSPB7, FZD6, MAP2K3, MSN, RBM12B, TMEM150C, TNS1, MOSMO, PPP4R1, STX12, SLC22A4, TMOD3, ANKZF1, WASHC3, FBLIM1, GRIA3, DIO2, CLUH, FLII, GYS1, SLC37A3, FERMT2, C5orf46, MYH9, PDLIM7, CAV1, SSBP4, PKIG, LASP1NB, ESRRA, PABPC1, CAPG, INPP4B, ITGA5, SREK1IP1, RTL8C, HSBP1L1, GMPR, ADAM9, BLOC1S1, TAGLN, EPHB6, BCAT1, SORBS1, G6PC3, PLS3, ADAM12, DNAJB11, NEK7, TSPAN7, MYOZ2, RASGRP1, WDR54, PCDHGA11, SLC16A1, RCN1, CMKLR2, RSU1, IL6, AMPH, KCNK2, SLC2A1, BNIP3, WNK2, KDELR2, PDLIM5, CD109, DRP2, ZNF292, ADAM19, TRAK1, GPAT3, P4HB, RNF152, CAPN1, PGM1, CREM, MSC, MOB3A, SAV1, PDE1C, PLD1, GSTA1, SKP1, TSPOAP1, KIAA1191, COL8A1, CTSB, PCED1B, CNN1, KIAA2012, TNFRSF21, PTGIS, ARPC5, POSTN, ADAMTS5, DDIT4, C1GALT1C1, MSRB3, ACTA2, BEX1, ANXA5, SLC35B2, PRELID2, CCDC50, PYGB, PHC2, NCALD, MYO7B, PGM2, PARVA, BNIP3L, ILK, ENO1, PDLIM3, PGPEP1, TCP11L1, RTP4, ALDH1L1, OLFML3, CTHRC1, STEAP1B, EHHADH, SNAI2, ID2, WNT5B, BMAL1, DOCK10, LGALSL, PLEKHG4, IPO5, SGK1, TENT5C, CASP12, UAP1, DNMBP, ZNG1B, ACKR4, PRSS35, PEAR1, COL4A5, KLF6, STRADB, WIPI1, OGFRL1, ACTB, GAPDH, BMP2, PRKAR2B, ACTN1, CHRNA9, ANXA8L1, TMEM35A, LMNA, SH3RF2, TRAF5, CNTN4, FOXO1, TPST1, FJX1, ASRGL1, SOAT2, MEAK7, DCN, ZNF24, CD163L1, COL1A2, GGH, BEX2, RBMS1, SLITRK4, NIPAL1, TRABD2A, TRPV2, LRRC2, NEFL, SERPINB7, TSPAN13, UBL3, ME3, TFB2M, POFUT4, ALDOC, BICDL2, NRG1, FAM124A, COL16A1, DCUN1D4, TES, BCKDK, NAV1, ZNF654, TRAPPC6A, LOXL2, AP3S1, EZR, C1QBP, CCN1, MAMDC2, FBN1, ARPC2, ADAMTSL1, ARL4C, CAP1, ODR4, GSN, STARD4, TUBB6, IL15RA, AOX1, NEDD4L, CHST11, INKA2, GRIA1, FZD7, KIRREL3, ARLN, CCL28, SEC61A1, THBD, ALDH1B1, PSAP, UBR3, TADA3, FXYD6, PDE9A, NCKAP5, RHOF, KRT17, KCTD20, SLC25A1, RNF38, PTHLH, ATP2C1, UBC, PRKRIP1, FSTL1, ZNF672, LDHA, HAS2, ARMC9, EPS8, TMEM205, PDGFRA, IDH2, FGF1, WDFY1, TWF1, COL25A1, RNH1, PBX1, COL3A1, SLC48A1, FDFT1, DCTN1, STAT6, INSR, PGAM1, PPP1R3C, MET, TPM4, REN, HPSE, SLC25A43, ABCA6, SLC40A1, HRH1, HK1, RGS9, ITGA1, NT5C, XG, CSPG4, ABCA9, PRXL2C, GUK1, LASP1, PRUNE2, ACTG2, ST6GALNAC3, WLS, SOCS2, FBN2, RNF2, SKAP2, PHF23, LSS, SLC16A6, SEL1L3, PACS1, ACTC1, ACSS3, PPP1R13L, PCDHGA12, DSG2, CTSH, TRPC6, PLEC, RGS4, LYST, TAPBP, PTGFR, KRT13, SKI, LPAR6, MYOF, KLK6, PFN1, PFKL, ENOX1, TMEM147, MMP19, GALNT18, AHNAK, POLR1F, SCD, FLNA, AKR7A2, ZNF365, CALB2, SPAG4, SCUBE3, MB21D2, B3GNT7, NCAM1, TENT5A, ADAMTS16, ACLY, ALKAL1, HCFC1R1, MICAL2, NREP, ANKRD37, DPYSL3, TUBA1A, RAB33A, RHOJ, UGP2, TPI1, FABP4, RGMA, ADPRH, UCHL1, TNFAIP3, GALNT17, ALOXE3, EDNRA, KLF7, ANKRD35, CEMIP2, NR3C1, P4HA1, SERTAD3, PRKAG2, NTF3, PKM, GNG12, CXCR4, PHACTR2, ANGPT1, ERO1A, EPPK1, SLC44A2, AMIGO2, FLI1, GDF15, CLSTN2, VEPH1, CORIN, DYSF, COL1A1, SMIM43, SHMT2, KDR, SLC39A13, S100A10, TGFB1I1, ALDH18A1, CTDSP1, STAMBPL1, BHLHE40, SPOCD1, PPP1R3B, DES, ADD3, VIM, SCAND1, ANGPTL2, NGF, PCDHB4, SPOCK1, LAMB2, ADGRA3, CIART, TSPAN2, TGFBI, RBP4, MAPRE2, ZBTB20, KIF21A, EHD1, SYT15B, TSPYL2, RRAS, DENND5A, ITGB1, CYBRD1, RIN2, ARF5, MAPK14, ACO1, PGK1, RASD1, GJA5, FTH1, ABLIM3, CLCF1, PFKP, BRINP1, HMGN5, S100A11, TUBB2A, SPEG, RSAD2, SERINC2, AK4, TNFSF4, RHOU, LPAR1, GJA1, NET1, PRDM1, PDLIM2, MVP, LOX, AIFM2, GALNT5, RHOA, ACTN4, IRF1, RHBDF1, ST6GALNAC5, STK10, LYPD6B, DKK3, IGF2, COL4A1, SECISBP2L, CSRP1, BDKRB1, S1PR1, SEPTIN2, PAM, PERP, SEC11C, SERPINE2, GALNT6, P4HA2, FAM114A1, TUBB2B, EEFSEC, PIGX, DBN1, MYC, SLC2A5, CXCL12, PCBD1, DEPP1, FAM162A, ZP1, EHD2, SPATA20, PLEKHO2, IGFBP5, SCAMP5, ITM2B, MASP1, SH3BGRL3, TSC22D3, SPON2, LOXL1, RGCC, SGCE, HSF1, SPARCL1, ANXA6, SLC1A5, SARS1, ZNF12, CUL7, PDK1, PRSS12, DTX1, PIK3R1, GFRA1, TMEM86A, TRIB2, MID1, FZD3, PDGFD, GPX1, AP2M1, ASB9, TFPI, FADS1, CHN1, GLI1, MAP4, DARS1, KCNE4, CILK1, TRHDE, RORB, USP53, DNAJC12, CCDC14, DHCR24, FDPS, PTGS1, GPI, ALDH1A1, C1QTNF2, PRMT2, ANXA2, LMO4, BHLHE41, CDH10, SLC38A4, GARS1, ITM2C, TAGLN2, KCND2, SYTL2, PLOD2, CORO2B, PYGL, GABRA5, ADI1, TUT7, LIMA1, TMEM26, PCDHGC3, AMZ1, PXN, DNAH11, FGD4, PTPN18, SCN9A, RTKN2, COL4A6, CX3CL1, RASGRP2, SGCD, CFAP46, CCDC80, DYNC1LI1, FLNC, THBS2, RTL6, PALMD, ST6GALNAC2, IQGAP2, SULF2, SLIT2, GTF2E1, STC2, CAPZB, LYPD1, DNM3, TENM2, CTSV, DOP1B, TCEAL4, MMP27, IL13RA2, UAP1L1, MYOCD, PRR5L, EMC8, CARD16, MYL9, COL6A3, GAL3ST4, ITGB8, YEATS2, CLIC4, IL32, TMTC1, ENPP4, ACP3, HAPLN1, MYPN, LPP, VCAN, GBE1, CD151, WASL, MT1E, THAP11, RRAGA, DOCK2, TPM2, METAP1, PFKFB4, HTR1D, FN1, TRMT44, GREM1, PGS1
